Paper: PMC10028590
Source: Rummagene, which extracts columns of genes from supplementary tables. Genes are given as human symbols even where the study used another organism, and not in the table's order.

Column: v1.xml-Table_1-Nearest_gene
Genes (5): XRN2 FOXP2 ST3GAL3 MEF2C DCC
